Paper: PMC12733156
Source: Rummagene, which extracts columns of genes from supplementary tables. Genes are given as human symbols even where the study used another organism, and not in the table's order.

Column: ijms-26-11953.nxml-Table_1-Genes
Genes (9): ACSL4 BDNF DLG4 GPX4 IL17A IL6 SYN1 SYP TFRC
